Gene lists read by software from the paper's tables and supplementary files (Rummagene). Names were converted to human gene symbols, whatever the organism studied; row order is not kept.

Genes (185): MRPS11, MRPS15, FIS1, COX17, DNAJA3, FXN, MRPL40, TIMM44, MAIP1, MRPS5, ISCU, COX10, LYRM4, IBA57, PLA2G15, SUCLG1, MPC2, HCCS, DNA2, MRPL27, TRIAP1, MT-ATP8, TIMM8A, ABCB10, COQ5, TSFM, TRAP1, SDHA, COX11, MRPS23, TIMM22, UQCR10, TIMM17A, AMT, ROMO1, DHX9, COX5B, GPD2, TIMM23, MRPS21, FARS2, COA4, OGDH, MRPL23, MRRF, GFM1, RCC1, TRUB2, MRPS14, MIPEP, HSPA9, TIMM9, BCKDHB, VPS13A, ABCB7, MRPL2, COX16, SAMM50, MRPL33, STOML2, MRPS18C, CPS1, ISCA2, MRPS6, MRM3, MRPL9, PHB1, UQCRB, HSPE1, MRPL16, AIFM3, COQ10A, CLPB, ACAT1, MRPL14, MRPL47, SLC25A26, MRPS16, ELP3, CS, HSPD1, MRPL15, NOA1, AK2, NUBP1, PDSS1, COQ2, MRPS34, RBFA, DMAC1, COX6B1, TOMM22, ATAD3B, DBT, MRPL41, TLN2, GTPBP10, TIMM10, COQ3, PREPL, MTIF3, ATPAF2, MRPL58, MRPL35, MRM2, MRPL3, LETM1, COX19, OXA1L, COX15, GFM2, DLD, RMND1, DLST, MRPS17, MRPS9, MRPL4, CMC1, MRPL20, UQCC1, POLRMT, GLRX5, PHB2, OPA3, MRPS35, MRPL1, SCO1, FDX2, MRPS12, MTRF1L, MRPL19, CISD1, UQCRH, TIMM50, SLC25A39, TIMCC, TOMM40, FDXR, MRPL22, SURF1, PAM16, MMAB, MRPL49, FH, MRPL46, CYCS, MT-CO3, MRPL54, SUCLA2, MRPL53, SLC25A6, DNAJC19, COA3, FLAD1, NADK2, ERAL1, SDHB, MRPS26, METAP1D, NFU1, MRPL12, MRPL13, TIMM13, ATPAF1, DAP3, UQCRQ, MRPL24, DNLZ, MRPL21, BCKDHA, COQ8A, LONP1, MRPL28, IMMP1L, MT-CO1, SUPV3L1, TUFM, FASTK, DHODH, MRPS10, MRPL43, CDK5RAP1, MRPL11, TXN2, ACO2
Column: NIHMS2214436-supplement-4.xlsx-A_All_genes-Gene_symbol_manual; NIHMS2214436-supplement-4.xlsx-C_BdMitoCarta-Gene_symbol_manual

Genes (355): HSPA9, PLEKHA8, RMND1, CISD1, TUFM, SLC44A1, CALML3, FOXI1, MRPL28, SLC25A11, CAD, SRARP, HSFX2, THADA, MT-CO1, TIMM9, SLC25A26, GFM2, YWHAB, SDHB, MRPL58, CISD3, TWNK, MRPL49, CDKAL1, ZNF81, MRPL12, TOMM40, LIPF, DNAJB9, POGZ, COX19, SAMD9, KCNMB3, TIMM13, NAPEPLD, KIRREL2, L2HGDH, ERBB3, MRPL43, ITPR2, SLC10A5, MTG1, HEATR1, AFG1L, TRANK1, COX5B, COQ2, OR11H6, PER2, ATP5F1C, TRIM46, LAMP5, NUBP1, MPV17L, KCNAB1, UGT1A10, HSPD1, TRIM10, ATP5F1D, FASTKD4, NPEPPS, PRDX2, GNAI1, SDHA, BRWD3, C1QBP, SURF1, SLC25A17, DNAJC11, DBT, RRH, DCLRE1B, FLAD1, IBA57, PC, RDH12, WRN, MT-CO2, DHODH, IDH1, RRP12, ASXL3, COQ10A, PDHX, GTPBP10, GTF3C5, UBR5, SH3TC2, GRB14, DNAJC1, GLRX3, METTL17, FRMPD2, MTRF1L, PDZD2, COX15, MRPL3, DLEC1, DDX5, EVA1B, NPHP3, HTRA1, RPL23, TNFRSF1B, OGDH, DIS3L2, DSN1, PMPCB, MRPS15, THBS1, MTRF1, FASTKD3, UBE2D2, APOB, PNPLA8, UBE2D4, NOA1, TIMM44, TIMCC, GUF1, SCAF11, URB2, MYO3A, PLEKHO2, MRPL20, SPMAP2, PHB1, COQ3, HERC1, FEN1, DNAJA3, ISCA2, DNLZ, KIAA1755, MRC1, ARAP1, MRPL24, FIS1, MRPL9, GTPBP8, MIPEP, MTG2, MRPL16, GRPEL1, OFD1, UGT8, ADARB2, PRC1, TIMM22, ATAD3B, CYCS, LUZP2, VPS13A, UPF1, CYTH4, PARN, ACACB, LRPPRC, HSPE1, WDR26, MRPS17, ABRAXAS2, ZNF222, AK2, TOGARAM1, SSX2IP, ITGB4, CYC1, SLC25A37, COX11, TUT7, ADAMTS19, ACYP1, MRPL27, MRPL15, PDSS1, FCGBP, HIBCH, NIN, RAB30, FXN, TRAP1, MTMR4, PUM1, ABCB7, NFS1, CCDC25, TBCD, ATP5PO, DNAJA2, UQCRFS1, PMPCA, BCKDHB, VPS36, CS, ACSF3, CLPB, DSTYK, MRPL4, TSFM, MRPS9, MRPL19, UQCC1, HCCS, HDHD3, MRPL41, OXCT2, SCO2, PFKL, PCDHB15, COX10, MRM2, POR, DDX31, COQ5, AMBRA1, MED21, PREPL, GPD2, NADK2, SLC25A6, MRPL47, AMT, ATP5MC1, FANK1, MTIF2, SLC25A24, PPIB, TRIAP1, OXA1L, DLST, SUCLA2, COQ6, TAC1, AIFM3, ELP3, DNAH9, OR5F1, TIMM17A, DDX21, SOX9, GFER, DAP3, SUPV3L1, POLRMT, ATP5F1B, NT5DC3, CEL, STOML2, NOP2, IDNK, IGF2R, FARS2, MRPS18A, SLC25A39, ABCB10, HTR1A, ACO1, PLD1, ZNF208, LETM1, CMC1, MRPS5, ISCA1, ISCU, IMMP1L, MRPS12, TIMM23, DLD, XPO1, FDX2, DDX17, MSH2, FDXR, MRM3, ATPAF1, YME1L1, MRPL1, NUP93, ACAT1, ATPAF2, PHB2, AFG3L2, GPRASP2, PNCK, BCKDHA, SLC37A4, COQ8A, IL17RA, OPA3, TAF6, IRAG2, XKR6, MT-CYB, IDH2, MT-CO3, DNAJC19, CAMK1, TIMM8A, SUCLG1, SAMM50, SLC25A3, STAB2, ARHGEF12, NDOR1, TIMM10, COX17, ERAL1, NYAP2, CNNM1, TIMM50, TSPAN6, MPC2, GTPBP3, ABCC9, OCRL, FOXP2, RRM2B, METAP1, NFXL1, MRPL11, EDEM2, HMCN1, NFU1, RPL23A, PLET1, MSH5, WWC3, MYEF2, CCNG2, TXN, IL19, ATP5F1A, PPIG, FASTKD5, BRSK2, TRUB1, OTOG, TRMT10A, ZNF16, PRELID3B, MALSU1, PITRM1, MRPL2, MRPL13, U2SURP, A2M, KIF1B, LONP1, ELAVL3, SCARF1, GFM1, MRPS16, GLRX5
Column: NIHMS2214436-supplement-4.xlsx-B_MitoViaPCP-Hs_Symbol

Genes (183): PREPL, MRPL27, DNAJA3, COQ2, MRPS11, HSPE1, SDHB, FXN, RMND1, MRPS23, MRPL1, TIMCC, MRRF, ATAD3B, COQ8A, PHB1, UQCR10, SLC25A6, SUCLA2, UQCC1, FDXR, FIS1, MRM3, MRPS16, MRPL4, MTRF1L, MAIP1, TIMM17A, TRAP1, MRPL19, MMAB, SDHA, MT-ATP8, GPD2, PAM16, MRPL16, COX6B1, NOA1, MRPS35, AMT, MRPS34, BCKDHA, SUCLG1, MRPL3, HSPA9, COQ10A, CS, MRPL46, ELP3, ROMO1, TIMM8A, TOMM22, MRPS21, COQ5, FASTK, BCKDHB, NFU1, MT-CO3, TRIAP1, MRPS15, MRPS6, ABCB7, MRPL22, TRUB2, LETM1, VPS13A, TLN2, FLAD1, MRPS12, MPC2, COA3, MRPL33, MRPL24, MRPL40, MT-CO1, MRPL2, MRPS26, MRPL54, GFM2, DBT, ATPAF2, RBFA, TIMM23, AK2, OXA1L, MIPEP, ERAL1, MRPS14, DNAJC19, IMMP1L, OGDH, FDX2, MRPL13, MRPL43, MRPL58, COX17, SCO1, NUBP1, TOMM40, COX19, ISCU, SURF1, POLRMT, HCCS, MRPL12, ATPAF1, CLPB, DAP3, DLD, MRPS9, MRPL23, MRPL41, MRPL9, NADK2, SLC25A26, MRPL53, COX11, OPA3, MRPL35, TIMM9, UQCRB, UQCRQ, TIMM44, LONP1, MRPS17, GLRX5, MRPS18C, TIMM50, COQ3, ABCB10, PLA2G15, STOML2, TIMM22, MRPS10, UQCRH, MRPL49, MRM2, MRPL11, MRPL47, PDSS1, FARS2, DMAC1, DHODH, CDK5RAP1, DHX9, COX5B, COX10, DNA2, TSFM, CISD1, SAMM50, CMC1, TUFM, FH, ISCA2, COX15, MRPL21, CYCS, MRPL28, COX16, AIFM3, TIMM13, IBA57, MRPL20, TIMM10, GTPBP10, CPS1, ACO2, DNLZ, TXN2, PHB2, DLST, HSPD1, GFM1, MRPL15, METAP1D, MRPS5, ACAT1, SUPV3L1, MRPL14, SLC25A39, RCC1, MTIF3
Column: NIHMS2214436-supplement-4.xlsx-B_MitoViaPCP-Gene_symbol_manual

Genes (359): DDX5, COX19, IDH1, PLD1, GTPBP8, ERBB3, PRC1, LAMP5, NOP2, SLC25A17, CS, EVA1B, OCRL, CMC1, PLEKHO2, ZDHHC2, DHODH, COX11, UBE2D2, GTF3C5, UGT1A10, TSFM, POGZ, IL17RA, PRDX2, OGDH, MRPL12, TIMM22, FDXR, UBR5, ATP5F1D, GPD2, MT-CO3, AFG3L2, MTMR4, MYO3A, TIMM13, SH3TC2, GLRX5, TRIAP1, SLC25A37, NFXL1, STAB2, MRPS16, FXN, COQ10A, ABCB7, COQ6, KIRREL2, TUT7, CEL, PFKL, L2HGDH, LUZP2, CLPB, ISCA1, PMPCB, CYTH4, ITGB4, MRPS18A, MT-CYB, MED21, PLET1, HDHD3, MRPL58, MRPL24, TIMM50, CAD, AMBRA1, UQCRFS1, TRIM46, PNCK, TIMM9, SUCLA2, MTG2, COX5B, COQ8A, ARAP1, OFD1, FEN1, WWC3, OXA1L, POLRMT, TBCD, ARHGEF12, GRPEL1, FASTKD5, BRWD3, ITPR2, TIMM23, MRPS5, GLRX3, MRPL3, ABRAXAS2, TOMM40, GPRASP2, LRPPRC, FASTKD4, HCCS, KCNAB1, RDH12, KIAA1755, FDX2, TIMM10, DLST, NIN, A2M, DNAH9, MRPL19, CAMK1, HEATR1, HTR1A, MALSU1, SSX2IP, AK2, LETM1, DBT, SLC25A3, ASXL3, SLC25A39, MRPL13, SLC37A4, GUF1, ACACB, PDHX, TOGARAM1, MRPL9, ATP5PO, MRM3, ZNF222, IDNK, OR11H6, PDZD2, SCAF11, YWHAB, SOX9, DAP3, ATAD3B, NT5DC3, PDSS1, SUPV3L1, BCKDHB, VPS13A, SUCLG1, CYC1, MRPL15, TAF6, SAMM50, ZNF16, DNLZ, ISCA2, THBS1, MRM2, TRAP1, HSPA9, IDH2, GNAI1, RPL23, GFM1, MRPS17, SLC25A24, DSTYK, SLC25A11, ZNF81, XPO1, MRPL27, HERC1, TWNK, TUFM, NFS1, METTL17, AIFM3, DSN1, NPEPPS, FRMPD2, MTIF2, ATP5F1B, IMMP1L, PNPLA8, SLC25A26, TIMCC, ELP3, NYAP2, NOA1, MYEF2, CYCS, NPHP3, SCO2, SCARF1, PER2, METAP1, XKR6, APOB, ELAVL3, PARN, WDR26, TRIM10, TIMM8A, MT-CO1, MRPL49, DNAJA3, ATP5F1A, POR, RAB30, FOXI1, STOML2, HSPD1, PITRM1, IL19, ISCU, SDHA, LONP1, SPMAP2, ACYP1, COQ3, FANK1, GRB14, BRSK2, THADA, VPS36, DNAJC1, OPA3, FIS1, COX10, ACSF3, NUP93, KIF1B, SLC25A6, UGT8, TAC1, PPIG, MPC2, SURF1, ADAMTS19, WRN, EDEM2, HTRA1, IRAG2, URB2, GTPBP3, DNAJB9, CCNG2, FOXP2, IBA57, CISD3, MRPL4, FARS2, COX17, DCLRE1B, HSPE1, LIPT1, CDKAL1, COA4, DDX17, KCNMB3, SLC44A1, ACO1, SDHB, MRPS9, OTOG, UPF1, PCDHB15, OR5F1, MSH5, GFM2, UQCC1, MRPS15, TIMM44, HIBCH, PPIB, MRPL43, NUBP1, SLC10A5, OXCT2, GFER, SAMD9, NDOR1, ATP5MC1, DNAJA2, EPN2, MRPS12, PREPL, TRMT10A, ABCB10, CALML3, CISD1, MRC1, CNNM1, RPL23A, MRPL11, DLD, PRELID3B, CCDC25, COQ2, ABCC9, MTRF1L, MRPL16, MRPL47, MTG1, U2SURP, ATPAF2, RMND1, DLEC1, NFU1, MSH2, IGF2R, COQ5, RRH, NADK2, FCGBP, AFG1L, MPV17L, TIMM17A, MRPL20, SRARP, PLEKHA8, MRPL41, MTRF1, TRUB1, MIPEP, HSFX2, LIPF, PC, TRANK1, FLAD1, DNAJC11, COX15, ZNF208, MRPL1, RRM2B, ATPAF1, RRP12, DNAJC19, PUM1, ADARB2, ATP5F1C, HMCN1, C1QBP, MRPL28, PHB2, DDX21, DIS3L2, TSPAN6, DDX31, FASTKD3, MT-CO2, PHB1, NAPEPLD, UBE2D4, YME1L1, ACAT1, PMPCA, ERAL1, MRPL2, TNFRSF1B, AMT, GTPBP10, TXN, BCKDHA
Column: NIHMS2214436-supplement-4.xlsx-C_BdMitoCarta-Hs_Symbol

Paper: PMC13673260
